Paper: PMC9529431
Source: Rummagene, which extracts columns of genes from supplementary tables. Genes are given as human symbols even where the study used another organism, and not in the table's order.

Column: ijo-61-5-05429.nxml--Tested_items
Caption: PIK3R1, PIK3CA, Rb1 and MET. The sequencing and gene mutation data are shown in **Table III**  List of certain mutated genes based on whole-exome sequencing of GWH04 cellsTP53PTENPDGFRAERBB2BRCA1NF1MLH1
Genes (5): IDH1, IDH2, TERT, BRAF, MGMT

Column: ijo-61-5-05429.nxml--Gene
Genes (7): TP53, PDGFRA, PTEN, BRCA1, NF1, ERBB2, MLH1
